Paper: PMC5804547
Source: Rummagene, which extracts columns of genes from supplementary tables. Genes are given as human symbols even where the study used another organism, and not in the table's order.

Column: dvx007.nxml--Unnamed_0
Caption: and those specific to the level of maternal Mediterranean diet adherence are presented in **Table 3**  Infant DNA methylation levels (%) at birth; overall and by maternal Mediterranean diet adherenceMEG3-IGMEG3NNATSGCE/PEG10IGF2H19PLAGL1MESTPEG3
Genes (5): PEG3, PLAGL1, IGF2, MEST, NNAT
